Paper: PMC13784615
Gene lists read by software from the paper's tables and supplementary files (Rummagene). Names were converted to human gene symbols, whatever the organism studied; row order is not kept.

Column: pone.0363442.s003.xlsx-S3_Table-Unnamed_1
Genes (11): ADIPOQ, CCL2, FGF21, FNDC5, IGF1, IL1B, IL33, IL6, LEP, TGFB1, TNF
